Paper: PMC11488217
Gene lists read by software from the paper's tables and supplementary files (Rummagene). Names were converted to human gene symbols, whatever the organism studied; row order is not kept.

Column: 41467_2024_52945_MOESM1_ESM.pdf-0-Unnamed_0
Genes (14): NUP210, PDCD2, NUP214, NUP85, DCHS1, PCDHGB4, NUP98, NUP107, NOP56, NUP155, NUP160, NOP58, NUP35, NUP133
